Source: Rummagene, which extracts columns of genes from supplementary tables. Genes are given as human symbols even where the study used another organism, and not in the table's order.

Genes (17): AK2 APP BUB1 CKS2 CRYBB2 CXCL10 DNAJC15 ESPL1 ESR1 HLA-DQB1 ISG20 KIF20A MRPL48 SNED1 TAP2 UBE2C ZNF395
Column: pone.0082460.nxml--Unnamed_0
Caption: These results share some agreement with previous studies (**Table 5**)  Comparison of increases and decreases in AA gene expression between presented results and previous findingsAK2APPBUB1CKS2CRYBB2CXCL10DNAJC15DUTESPL1ESR1HLA-DQB1ISG20KIF20AMRPL48SNED1TAP2UBE2CZIC1ZNF395

Paper: PMC3853650
